Source: Rummagene, which extracts columns of genes from supplementary tables. Genes are given as human symbols even where the study used another organism, and not in the table's order.

Genes (45): POLR2B, POLR1A, USP6, RPL29, KRR1, NMT1, PRPF19, MOB2, ANAPC11, COG3, SPTLC1, CLEC14A, NDST1, SMC2, SLX9, NOP2, TAF5, MCM5, MSC, TRAF3IP2, COA4, GTF2H1, STN1, MCM2, RPF2, CSF1, WDHD1, CDC20, SMC4, STX5, MED7, PEX2, NIP7, SRCAP, GPT, PGS1, SPC24, PIGZ, TAF12, GNPNAT1, POLR3K, POU3F3, UBE3D, MED6, IDS
Column: pgen.1010349.s012.xlsx-yhp1-13A_yox1-9A_E-Array_Name
Caption: negative and 122 positive genetic interactions were identified with yhp1-13A yox1-9A (Fig 1D and **S1 Dataset**)  Primary data from SGA screens with yhp1-13A yox1-9A and yhp1Δ yox1Δ.(XLSX)  Click here for additional data file

Paper: PMC9462756
